Paper: PMC9615157
Source: Rummagene, which extracts columns of genes from supplementary tables. Genes are given as human symbols even where the study used another organism, and not in the table's order.

Column: 12888_2022_4286_MOESM2_ESM.docx-0-GENE
Caption: disorder; lymphoblastoid; gene expression”. We found 15 studies conducted in peripheral blood samples and **2**  Additional file 2 Supplementary Table 2. List of 57 common transcripts between those differentially expressed in our dataset (BD responders (R) versus non-responders (NR)) and other available transcriptomic studies in Pubmed. *: LCLs from Li-responders versus Li non-responders patients diagnosed with BD. #: Li-treated vs vehicle-treated LCLs from patients diagnosed with BD. Δ: before Li-treatment versus after Li-treatment in healthy controls. +: Li-treated vs vehicle-treated LCLs from Li-responders and Li non-responders patients diagnosed with BD. •: Li-treated LCLs versus vehicle-treated LCLs from Li-responders patients diagnosed with BD. □: Li-treated versus vehicle-treated LCLs from healthy controls
Genes (41): AUTS2, BCAT1, CAV1, CD274, CHAC2, CR2, CYP1B1, CYTH3, DTX1, ENPP4, ERICH5, FAM174B, FXN, GAS7, GSTA4, HDGFL3, HECW2, IMPA2, JMY, KCNMA1, KLF3, LGALS3, LMO7, MAL, MYT1, NFKBIZ, PEG10, PPM1A, PYCARD, RAB11FIP1, RNF125, RORA, S100A6, SERPINB10, SLC7A7, SMCO4, TLR6, TLR9, TRIM2, TUBA8, UBE2QL1

Column: 12888_2022_4286_MOESM8_ESM.xlsx-Foglio1-Unnamed_1
Caption: obtaining 5450 significant mature mRNA-miRNA interactions with a Pearson correlation index ρ ≤ − 0.3**8**  Additional file 8 Supplementary Table 8. List of 2027 significant mature miRNA-mRNA interactions with p-value ≤0.05 and Pearson correlation index ρ ≤ − 0.5
Genes (243): ABCA5, ABHD4, AGPAT4, ALDH7A1, ANK3, ANKRD18A, AP1S3, AQP1, AQP7, ARHGEF11, AUTS2, BARX2, BAZ2B, BCAS1, BCAT1, BCR, C16orf90, C8orf74, C9orf43, CAV1, CCDC122, CCHCR1, CCR6, CD274, CD55, CD69, CDKL5, CDKN2C, CERS6, CES3, CFAP54, CGB8, CHAC2, CKMT1A, CLEC20A, CLEC2B, CLEC4C, CLEC4D, CLEC6A, CLIC6, CR2, CRIM1, CRPPA, CRTAP, CTF1, CTTNBP2, CXCR5, CYB5R2, CYBRD1, CYP1B1, CYP3A7-CYP3A51P, CYTH3, DAPK1, DNAJB6, DPYSL2, DTX1, EBF1, EBI3, EDC4, ELAVL3, ELF3, EN2, ENPP4, ERICH3, ERICH5, ESYT1, ETV3L, F5, FAM114A1, FAM174B, FAM25A, FARP1, FEZ1, FOXP1, FXN, FYN, G0S2, GAPT, GAS7, GBA1, GBP3, GDF11, GET3, GMPR, GPC5, GPR137B, GPR141, GPR150, GPR171, GPR34, GRAMD1B, GRAMD1C, GSTA4, GTF2H2C, H1-3, H1-5, H2AC25, H3C8, HAL, HDGFL3, HECW2, HHAT, HIGD2A, HLA-B, HLA-C, HLA-DRB1, HLA-DRB5, HMSD, IGSF3, IL12RB2, IMPA2, INO80C, ITGB7, JMY, KCNK12, KCNMA1, KIAA1210, KIF21A, KLF3, KRT6C, KRTAP10-1, KRTAP9-1, LACTB, LAMB1, LCN12, LGALS3, LMO7, LRRC8B, LUC7L, LY9, MAL, MALL, MFN1, MNX1, MRPL33, MS4A14, MUCL3, MZT2B, NFATC2IP, NFIC, NFKBIZ, NHSL3, NIPSNAP3B, NLRP1, NR1D1, NRG4, NRN1, NRXN3, NT5DC3, NUAK1, NYAP1, OR2L3, OR5H6, OSCAR, PEG10, PFN4, PGAM1, PIK3CG, PLEKHF2, PLPP5, PPM1A, PRAMEF22, PRF1, PRKCI, PRKX, PRR5L, PRXL2A, PYCARD, RAB11FIP1, RAB27A, RAB39A, RAB42, RASGEF1A, RHOU, RHOV, RNF125, RORA, S100A6, SAMD12, SAXO4, SERPINA1, SERPINA9, SERPINB10, SLC12A8, SLC22A5, SLC35G5, SLC44A5, SLC7A7, SNRPN, SPART, SPC25, SPRED2, SPRYD4, ST3GAL1, ST3GAL6, ST6GALNAC2, STK39, SULT1A1, SUMO4, SYCP2L, SYNPO, TAS2R19, TAS2R31, TBC1D12, TBC1D25, TBC1D4, TBX22, TC2N, TCFL5, TCL1B, TFAP2B, THEMIS2, TLR10, TLR6, TLR9, TMOD1, TNFRSF14, TNFRSF21, TPSAB1, TREX2, TRIM2, TSPAN11, TUBA8, TUBB2B, TVP23A, UBE2QL1, ULK2, VXN, ZBTB20, ZBTB32, ZBTB8A, ZC2HC1B, ZC3H12C, ZFP36L2, ZG16B, ZNF165, ZNF382, ZNF416, ZNF439, ZNF487, ZNF492, ZNF608, ZNF765

Column: 12888_2022_4286_MOESM1_ESM.docx-0-Gene_symbol
Caption: the comparison between BD responder and non-responder patients, we identified 335 differentially modulated genes (2**1**)  Additional file 1 Supplementary Table 1. List of 335 differentially expressed mRNAs identified in Li responders (R) versus non-responders (NR) with |FC| ≥ 1.2 and p-value ≤0.05
Genes (210): ABCA5, AGPAT4, ANKRD18A, AP1S3, AQP1, AQP7, ARHGEF11, AUTS2, BARX2, BAZ2B, BCAS1, BCAT1, BCR, C16orf90, C8orf74, CAV1, CCDC122, CCHCR1, CD274, CD55, CDKL5, CDKN2C, CERS6, CES3, CFAP54, CGB8, CHAC2, CKMT1A, CLEC20A, CLEC2B, CLEC4D, CLEC6A, CLIC6, CR2, CRPPA, CRTAP, CTF1, CTTNBP2, CXCR5, CYB5R2, CYBRD1, CYP1B1, CYP3A7-CYP3A51P, CYTH3, DNAJB6, DPYSL2, DTX1, EBF1, EBI3, EDC4, ELAVL3, ELF3, EN2, ENPP4, ERICH3, ERICH5, ESYT1, ETV3L, F5, FAM114A1, FAM174B, FAM25A, FARP1, FEZ1, FOXP1, FXN, G0S2, GAPT, GAS7, GBA1, GBP3, GDF11, GET3, GMPR, GPC5, GPR137B, GPR141, GPR150, GPR171, GRAMD1B, GRAMD1C, GSTA4, GTF2H2C, H1-3, H1-5, H2AC25, H3C8, HAL, HDGFL3, HECW2, HHAT, HIGD2A, HLA-B, HLA-C, HLA-DRB1, HLA-DRB5, HMSD, IGSF3, IMPA2, JMY, KCNK12, KCNMA1, KIAA1210, KIF21A, KLF3, KRT6C, KRTAP10-1, KRTAP9-1, LACTB, LAMB1, LCN12, LGALS3, LMO7, LRRC8B, LUC7L, MAL, MALL, MFN1, MNX1, MRPL33, MYT1, NFIC, NFKBIZ, NHSL3, NIPSNAP3B, NLRP1, NR1D1, NRG4, NRXN3, NT5DC3, NUAK1, NYAP1, OR2A1, OR2L3, OSCAR, PDX1, PEG10, PFN4, PGAM1, PIK3CG, PLEKHF2, PLPP5, PPM1A, PRAMEF22, PRF1, PRKCI, PRR5L, PRXL2A, PYCARD, RAB11FIP1, RAB39A, RAB42, RASGEF1A, RHOU, RNF125, RORA, S100A6, SAMD12, SAXO4, SERPINA1, SERPINA9, SERPINB10, SLC12A8, SLC35G5, SLC44A5, SLC7A7, SMCO4, SNRPN, SPC25, SPRED2, SPRYD4, ST3GAL1, ST6GALNAC2, STK39, SULT1A1, SUMO4, SYCP2L, SYNPO, TAS2R19, TAS2R31, TBC1D12, TBC1D25, TBX22, TC2N, TCFL5, THEMIS2, TLR10, TLR6, TLR9, TNFRSF14, TREX2, TRIM2, TSPAN11, TUBA8, TUBB2B, UBE2QL1, ULK2, VXN, ZBTB20, ZBTB32, ZC2HC1B, ZC3H12C, ZG16B, ZNF165, ZNF382, ZNF416, ZNF487, ZNF492, ZNF608, ZNF765

Column: 12888_2022_4286_MOESM7_ESM.xlsx-Significant_mature_miRNA-mRNA-Unnamed_1
Caption: We thus selected the previously mentioned 335 and **7**  Additional file 7 Supplementary Table 7. List of 5450 significant mature miRNA-mRNA interactions with p-value ≤0.05 and Pearson correlation index ρ ≤ − 0.38
Genes (250): ABCA5, ABHD4, AGPAT4, ALDH7A1, ANK3, ANKRD18A, AP1S3, AQP1, AQP7, ARHGEF11, AUTS2, BARX2, BAZ2B, BCAS1, BCAT1, BCR, C16orf90, C8orf74, C9orf43, CAV1, CCDC122, CCHCR1, CCR6, CD274, CD55, CD69, CDKL5, CDKN2C, CERS6, CES3, CFAP54, CGB8, CHAC2, CKMT1A, CLEC20A, CLEC2B, CLEC4C, CLEC4D, CLEC6A, CLIC6, CR2, CRIM1, CRPPA, CRTAP, CTF1, CTTNBP2, CXCR5, CYB5R2, CYBRD1, CYP1B1, CYP3A7-CYP3A51P, CYTH3, DAPK1, DLL1, DNAJB6, DPYSL2, DTX1, EBF1, EBI3, EDC4, ELAVL3, ELF3, EN2, ENPP4, ERICH3, ERICH5, ESYT1, ETV3L, F5, FAM114A1, FAM174B, FAM25A, FARP1, FEZ1, FOXP1, FXN, FYN, G0S2, GAPT, GAS7, GBA1, GBP3, GDF11, GET3, GMPR, GPC5, GPR137B, GPR141, GPR150, GPR171, GPR34, GRAMD1B, GRAMD1C, GSTA4, GTF2H2C, H1-3, H1-5, H2AC25, H3C8, HAL, HDGFL3, HECW2, HHAT, HIGD2A, HLA-B, HLA-C, HLA-DRB1, HLA-DRB5, HMSD, IGSF3, IL12RB2, IL1A, IMPA2, INO80C, ITGB7, JMY, KCNK12, KCNMA1, KIAA1210, KIF21A, KLF3, KRT6C, KRTAP10-1, KRTAP9-1, LACTB, LAMB1, LCN12, LGALS3, LMO7, LRRC8B, LUC7L, LY9, MAL, MALL, MFN1, MNX1, MRPL33, MS4A14, MUCL3, MYT1, MZT2B, NFATC2IP, NFIC, NFKBIZ, NHSL3, NIPSNAP3B, NLRP1, NR1D1, NRG4, NRN1, NRXN3, NT5DC3, NUAK1, NYAP1, OR2A1, OR2L3, OR5H6, OSCAR, PDX1, PEG10, PFN4, PGAM1, PIK3CG, PLEKHF2, PLGLB1, PLPP5, PPM1A, PRAMEF22, PRF1, PRKCI, PRKX, PRR5L, PRXL2A, PYCARD, RAB11FIP1, RAB27A, RAB39A, RAB42, RASGEF1A, RHOU, RHOV, RNF125, RORA, S100A6, SAMD12, SAXO4, SERPINA1, SERPINA9, SERPINB10, SLC12A8, SLC22A5, SLC35G5, SLC44A5, SLC7A7, SMCO4, SNRPN, SPART, SPC25, SPRED2, SPRYD4, ST3GAL1, ST3GAL6, ST6GALNAC2, STK39, SULT1A1, SUMO4, SYCP2L, SYNPO, TAS2R19, TAS2R31, TBC1D12, TBC1D25, TBC1D4, TBX22, TC2N, TCFL5, TCL1B, TFAP2B, THEMIS2, TLR10, TLR6, TLR9, TMOD1, TNFRSF14, TNFRSF21, TPSAB1, TREX2, TRIM2, TSPAN11, TUBA8, TUBB2B, TVP23A, UBE2QL1, ULK2, VXN, ZBTB20, ZBTB32, ZBTB8A, ZC2HC1B, ZC3H12C, ZFP36L2, ZG16B, ZNF165, ZNF382, ZNF416, ZNF439, ZNF487, ZNF492, ZNF608, ZNF765

Column: 12888_2022_Article_4286.nxml--mRNA
Caption: only mature mRNA-miRNA pairs and we eliminated the isoforms of the same gene, obtaining 5**4**  Top 97 mRNA-miRNA pairs with the most significant negative correlations predicted by miRComb, ranked by the Pearson correlation index and the S score. All interactions show a p-value ≤ 0.05, a Pearson correlation index ρ ≤ -0.5 and an S score > 0RNF125ELAVL3CKMT1AKRTAP9-1HIST3H2ARASGEF1AAQP1MIR4461STK39MIR516B2LOC100132314ZC2HC1BZNF487PSPC25SULT1A1CERS6FXNSAMD12LINC01011RAB42CHAC2GAPTZNF416LOC389906ESYT1MNX1PRAMEF22IMPA2LOC100132781KRT16P3PIK3CGPRR5LHLA-DRB1IGKV1-5RN5S358TRAJ52NAALADL2-AS2IGLV4-60MIR4299PMCHL1GBP3CTF1IGLV1-44HLA-DRB5LOC643401TNFRSF21CLEC6ALOC253039CR2LOC642838SLC22A5HECW2FOXP1IGKV2D-29IGKV2-29SERPINB10RN5S431CCR6CHL1-AS1LAMB1LOC100506571RN5S128NRN1MALANK3HIST1H3GSAMD12-AS1LINC00891
Genes (42): ANK3, AQP1, CCR6, CERS6, CHAC2, CKMT1A, CLEC6A, CR2, CTF1, ELAVL3, ESYT1, FOXP1, FXN, GAPT, GBP3, H2AC25, H3C8, HECW2, HLA-DRB1, HLA-DRB5, IMPA2, KRTAP9-1, LAMB1, MAL, MNX1, NRN1, PIK3CG, PRAMEF22, PRR5L, RAB42, RASGEF1A, RNF125, SAMD12, SERPINB10, SLC22A5, SPC25, STK39, SULT1A1, TNFRSF21, ZC2HC1B, ZNF416, ZNF487
